Paper: PMC8045265
Gene lists read by software from the paper's tables and supplementary files (Rummagene). Names were converted to human gene symbols, whatever the organism studied; row order is not kept.

Column: 12943_2021_1362_MOESM1_ESM.docx-0-Gene_symbol
Caption: computational framework among 9804 pan-cancer samples in The Cancer Genome Atlas (TCGA) (Additional file: **Methods**)  Additional file 1. Supplementary materials and methods, and supplementary Table S1-S7, Figure S1-S15. Table S1. Summary of genes that interact with m6A modification. Table S2. Top 200 canonical pathways associated with the m6A signature. Table S3. Potential m6A modification targets associated with the m6A signature. Table S4. Independent validation of the potential m6A targets. Table S5. Study characteristics of the pan-cancer datasets. Table S6. Sample size of tumor-normal pairs in each cancer type. Table S7. Gene list used to generate the m6A subtypes in each cancer. Figure S1. Heatmap of the fold change (FC) values in pan-cancer. Figure S2. PCA plots of m6A related genes in tumors and adjacent normal tissues. Figure S3. Receiver-operating characteristic curves of predicted performance to discriminate from tumor and normal tissues. Figure S4. Average cost of different clusters using the Elbow method. Figure S5. Distribution of the m6A subtype across each cancer type. Figure S6. Kaplan-Meier plots of m6A subtypes and overall survival in pan-cancer. Figure S7. Associations between somatic mutations and m6A subtypes. Figure S8. Heatmap of the genes associated with overall survival in at least five cancer types and used to generate an m6A signature. Figure S9. Distribution of m6A signature in low-grade (grade 1&2) and high-grade (grade 3&4) patients. Figure S10. Associations between tumor mutation burden score and m6A signature in pan-cancer. Figure S11. The top 20 biological pathways that are associated with the m6A signature. Figure S12. Differential comparison of BCL9L in TCGA tumor and adjacent-normal tissues. Figure S13. BCL9L and survival outcome in pan-cancer. Figure S14. External validation of BCL9L prognostic value in public GEO datasets. Figure S15. Correlations between BCL9L and m6A interactive genes in the Wnt signaling pathway. (DOCX 7598kb)
Genes (56): ADAM19, AFF4, ASB2, AXL, BCL2, BNIP3, BRD4, CDCP1, CEBPA, CTNNB1, CXCR4, E2F1, EGFR, ETS1, FOXM1, FSCN1, GATA3, GLI1, HDGF, HIF1A, ID2, IKBKB, IL11, ITGA6, KEAP1, LAMTOR5, LEF1, MYB, MYC, MZF1, NANOG, NOTCH1, P2RX6, PDCD1, PHLPP2, PTEN, RARA, RELA, SEC62, SNAI1, SOCS2, SOX10, SOX2, SP1, SP2, SRF, SRSF11, SRSF3, SRSF6, TK1, TP53, UBE2C, USP7, WIF1, YAP1, ZMYM1

Column: 12943_2021_1362_MOESM1_ESM.docx-0-Gene_ID
Genes (57): ADAM19, AFF4, ASB2, AXL, BCL2, BNIP3, BRD4, CDCP1, CEBPA, CTNNB1, CXCR4, E2F1, EGFR, ETS1, FOXM1, FSCN1, GATA3, GLI1, HDGF, HIF1A, ID2, IKBKB, IL11, ITGA6, KEAP1, LAMTOR5, LEF1, MYB, MYC, MZF1, NANOG, NOTCH1, P2RX6, PDCD1, PHLPP2, PTEN, RARA, RELA, SEC62, SNAI1, SOCS2, SOX10, SOX2, SP1, SP2, SRF, SRSF11, SRSF3, SRSF6, TAFAZZIN, TK1, TP53, UBE2C, USP7, WIF1, YAP1, ZMYM1

Column: 12943_2021_1362_MOESM1_ESM.docx-2-Gene
Genes (110): ACTA2, ADAR, ADGRL4, AFAP1L1, AP5B1, ARAP3, ARHGEF15, ARID1A, ARL15, ATG2A, ATN1, ATP5PD, BAHD1, BCL6B, BCL9L, BRD2, BRPF3, CBR4, CCDC97, CCNH, CD34, CD93, CDCA8, CDH5, CHD8, CIC, CMTM3, CNN1, COL18A1, CRTC2, CRY2, CSNK1G3, DCAF11, DIPK2B, DPF2, DVL1, ECSCR, ELK3, ELMOD2, EMCN, F2R, FNBP1, GCC1, HCFC1, HIGD1B, HSPB7, HYAL2, ILRUN, KCNMB1, KDM2A, KLHL21, LAG3, LDB2, LRRC41, LRRC47, MAPKAPK2, MEF2D, MFN2, MRPL58, MYCT1, NDUFAF2, NKIRAS2, NME1, NOTCH4, NOVA2, NREP, NUMA1, OCIAD2, OSTC, PCDH12, PDGFRB, PLEKHG1, PLXDC1, POLR2A, PPP1R12B, PRRC2A, PRRC2B, RAVER1, RNF31, ROBO4, RPRD2, S1PR1, SCYL1, SEC14L1, SETD1A, SETD1B, SF1, SLC25A14, SLC25A46, SNIP1, SPARC, SPEN, STK40, TAGLN, TBC1D13, TCF4, TECPR2, THRAP3, TIE1, TLN1, TMEM44, TPRG1L, TXLNA, UBR4, UBTD2, VMP1, VPS25, YY1AP1, ZNF574, ZNF777

Column: 12943_2021_1362_MOESM1_ESM.docx-2-Gene_ID
Genes (109): ACTA2, ADAR, ADGRL4, AFAP1L1, AP5B1, ARAP3, ARHGEF15, ARID1A, ARL15, ATG2A, ATN1, ATP5PD, BAHD1, BCL6B, BCL9L, BRD2, BRPF3, CBR4, CCDC97, CCNH, CD34, CD93, CDCA8, CDH5, CHD8, CIC, CMTM3, CNN1, COL18A1, CRTC2, CRY2, CSNK1G3, DCAF11, DIPK2B, DPF2, DVL1, ECSCR, ELK3, ELMOD2, EMCN, F2R, FNBP1, GCC1, HCFC1, HIGD1B, HSPB7, HYAL2, ILRUN, KCNMB1, KDM2A, KLHL21, LAG3, LDB2, LRRC41, LRRC47, MAPKAPK2, MEF2D, MFN2, MRPL58, MYCT1, NDUFAF2, NKIRAS2, NME1, NOTCH4, NOVA2, NREP, NUMA1, OCIAD2, OSTC, PCDH12, PDGFRB, PLEKHG1, PLXDC1, POLR2A, PPP1R12B, PRRC2A, RAVER1, RNF31, ROBO4, RPRD2, S1PR1, SCYL1, SEC14L1, SETD1A, SETD1B, SF1, SLC25A14, SLC25A46, SNIP1, SPARC, SPEN, STK40, TAGLN, TBC1D13, TCF4, TECPR2, THRAP3, TIE1, TLN1, TMEM44, TPRG1L, TXLNA, UBR4, UBTD2, VMP1, VPS25, YY1AP1, ZNF574, ZNF777

Column: 12943_2021_1362_MOESM1_ESM.docx-3-Gene
Genes (109): ACTA2, ADAR, ADGRL4, AFAP1L1, AP5B1, ARAP3, ARHGEF15, ARID1A, ARL15, ATG2A, ATN1, ATP5PD, BAHD1, BCL6B, BRD2, BRPF3, CBR4, CCDC97, CCNH, CD34, CD93, CDCA8, CDH5, CHD8, CIC, CMTM3, CNN1, COL18A1, CRTC2, CRY2, CSNK1G3, DCAF11, DIPK2B, DPF2, DVL1, ECSCR, ELK3, ELMOD2, EMCN, F2R, FNBP1, GCC1, HCFC1, HIGD1B, HSPB7, HYAL2, ILRUN, KCNMB1, KDM2A, KLHL21, LAG3, LDB2, LRRC41, LRRC47, MAPKAPK2, MEF2D, MFN2, MRPL58, MYCT1, NDUFAF2, NKIRAS2, NME1, NOTCH4, NOVA2, NREP, NUMA1, OCIAD2, OSTC, PCDH12, PDGFRB, PLEKHG1, PLXDC1, POLR2A, PPP1R12B, PRRC2A, PRRC2B, RAVER1, RNF31, ROBO4, RPRD2, S1PR1, SCYL1, SEC14L1, SETD1A, SETD1B, SF1, SLC25A14, SLC25A46, SNIP1, SPARC, SPEN, STK40, TAGLN, TBC1D13, TCF4, TECPR2, THRAP3, TIE1, TLN1, TMEM44, TPRG1L, TXLNA, UBR4, UBTD2, VMP1, VPS25, YY1AP1, ZNF574, ZNF777
